Paper: PMC7502368
Gene lists read by software from the paper's tables and supplementary files (Rummagene). Names were converted to human gene symbols, whatever the organism studied; row order is not kept.

Column: mmc1.docx-9-Supplementary_Table_10_The_differentially_expressed_genes_by_multiple_comparison_P_0_05
Caption: Supplementary material
Genes (43): CA1, CA4, CA9, CCL24, CEACAM7, CLCA4, CLDN2, DEFA5, DEFA6, FABP6, FAIM2, GDF15, IGFBP2, KLK10, KLK11, KLK12, KLK6, KRT6B, LCN15, LHFPL7, LRRC26, MMP7, OLFM4, PADI3, PCSK1, PHLDA1, POU2AF2, PYY, RASAL1, REG4, S100A2, SERPINA1, SLC26A2, SLC26A3, SLC9A3, SPINK4, SPRR1A, TCN1, TESC, TFF1, TMIGD1, TNFSF9, WFDC2
